Paper: PMC7083077
Gene lists read by software from the paper's tables and supplementary files (Rummagene). Names were converted to human gene symbols, whatever the organism studied; row order is not kept.

Column: fgene-11-00208.nxml--Gene
Caption: carriers of a high-risk recessive disease allele (2.5% of our cohort) (Figure 1 and **Table 2**)  The ACMG list of the 59 actionable genes with the identified “pathogenic” or “likely pathogenic” variants in our cohort of patientsBRCA1BRCA2TP53STK11MLH1MSH2MSH6PMS2APCMUTYH–BMPR1ASMAD4VHLMEN1RETPTENRB1SDHDSDHAF2SDHCSDHBTSC1TSC2WT1NF2COL3A1FBN1TGFBR1TGFBR2SMAD3ACTA2MYH11MYBPC3MYH7TNNT2TNNI3TPM1MYL3ACTC1PRKAG2GLAMYL2LMNARYR2PKP2DSPDSC2TMEM43DSG2KCNQ1KCNH2SCN5ALDLRAPOBPCSK9ATP7BCACNA1SRYR1OTC
Genes (59): ACTA2 ACTC1 APC APOB ATP7B BMPR1A BRCA1 BRCA2 CACNA1S COL3A1 DSC2 DSG2 DSP FBN1 GLA KCNH2 KCNQ1 LDLR LMNA MEN1 MLH1 MSH2 MSH6 MUTYH MYBPC3 MYH11 MYH7 MYL2 MYL3 NF2 OTC PCSK9 PKP2 PMS2 PRKAG2 PTEN RB1 RET RYR1 RYR2 SCN5A SDHAF2 SDHB SDHC SDHD SMAD3 SMAD4 STK11 TGFBR1 TGFBR2 TMEM43 TNNI3 TNNT2 TP53 TPM1 TSC1 TSC2 VHL WT1
